Paper: PMC10137882
Gene lists read by software from the paper's tables and supplementary files (Rummagene). Names were converted to human gene symbols, whatever the organism studied; row order is not kept.

Column: diagnostics-13-01422.nxml--No; diagnostics-13-01422.nxml--Functions
Caption: value produced from the proposed mSAR algorithm against other competing algorithms are illustrated in **Table 2**  STD and mean of the optimum value obtained from the proposed mSAR algorithm against other competing algorithms on the CEC’2020 benchmark functions with D=20MeanF1F2F3F4F5F6F7F8F9F10Friedman mean rankRank
Genes (8): F8, F7, F9, ATP5PF, F5, F2, F10, F3
